Paper: PMC4958965 (part 6 of 6)
Source: Rummagene, which extracts columns of genes from supplementary tables. Genes are given as human symbols even where the study used another organism, and not in the table's order.

Column: srep30281-s12.xls-L40vsF110-BlastSymbol
Caption: Supplementary Table S11
Genes (2093): A1BG, AAAS, AAMDC, AANAT, AARSD1, AATF, ABCA3, ABCB8, ABCB9, ABCC8, ABCD4, ABCF1, ABCF2, ABCG4, ABHD11, ABHD12, ABHD14A, ABL1, ABR, ABTB3, ACAA1, ACAD8, ACAD9, ACADS, ACADVL, ACAP1, ACBD5, ACKR1, ACKR3, ACO1, ACO2, ACOT13, ACOX1, ACOX3, ACP1, ACR, ACTA1, ACTG2, ACTL7B, ACTN1, ACTN3, ACTN4, ACTR3B, ACVRL1, ACY1, ADA, ADCK5, ADCY9, ADD2, ADIPOR1, ADISSP, ADM5, ADPGK, ADPRHL1, ADRM1, ADSS1, AEBP1, AFG3L2, AFMID, AGPAT2, AGPAT3, AGRN, AHNAK2, AHSP, AIFM2, AIPL1, AJAP1, AJUBA, AK8, AKR1A1, AKR7A3, AKT3, ALDH1L1, ALDOA, ALG3, ALG8, ALOX12B, ALOXE3, ALS2CL, ALX3, ANAPC11, ANAPC15, ANG, ANGPTL6, ANK3, ANKHD1-EIF4EBP3, ANKRD33B, ANKRD54, ANKZF1, ANO10, ANXA2, AP1G2, AP1M1, AP2A2, AP2S1, AP3B2, AP5S1, APBA3, APLP1, APOA2, APOA4, APOC2, APOC3, APOE, APOM, APRT, AQP2, AQP4, AQP7, ARAP1, ARAP3, ARFGAP1, ARHGAP10, ARHGAP22, ARHGAP35, ARHGDIA, ARHGDIG, ARHGEF11, ARHGEF17, ARHGEF40, ARID1B, ARL6IP4, ARMC5, ARMC7, ARMH1, ARPC1B, ARR3, ASB12, ASB13, ASCC2, ASGR2, ASIC2, ASIP, ASPHD1, ASPHD2, ASPSCR1, ATG13, ATG14, ATP13A1, ATP1A4, ATP1B2, ATP2C2, ATP5F1D, ATP5MC1, ATP5MC2, ATP5ME, ATP5MJ, ATP5PD, ATP6V0D1, ATP6V1F, ATP7A, ATP8B4, ATXN2, ATXN7L1, ATXN7L2, AURKA, AURKAIP1, AURKC, AXIN2, B3GALNT2, B3GALT4, B3GALT6, B3GAT3, B3GLCT, B3GNT7, B4GALT5, B4GALT7, BAG5, BAG6, BAIAP2, BARX2, BATF, BATF3, BCAN, BCAP31, BCAR1, BCAT2, BCL2L11, BCL2L12, BCL7A, BCL7C, BCL9L, BCORL1, BCS1L, BEST4, BFAR, BFSP1, BFSP2, BGLAP, BICD2, BICRA, BID, BIN1, BIN3, BLK, BLOC1S1, BLVRB, BMP1, BMP4, BNIP1, BOP1, BORCS5, BORCS6, BORCS8, BPHL, BPIFA1, BPIFA2, BPIFB1, BPIFC, BRCA1, BRD8, BRI3BP, BRK1, BRPF1, BRS3, BSCL2, BSG, BTBD2, BTK, BUD13, C10orf90, C11orf71, C11orf91, C16orf78, C16orf89, C19orf18, C19orf44, C19orf47, C1QA, C1QC, C1QTNF1, C1QTNF12, C1QTNF5, C1orf116, C1orf210, C1orf35, C2, C20orf144, C3, C3orf18, C6orf89, C8orf74, CA11, CA14, CA4, CACNA1D, CACNB3, CACNG2, CACTIN, CACUL1, CAD, CADM3, CALB2, CALM2, CALY, CAMK1, CAMK1D, CAMKK2, CAMKV, CAMP, CAMSAP3, CAPG, CAPZB, CARD11, CARD14, CARD19, CARHSP1, CASQ1, CASTOR2, CATSPERQ, CAV3, CAVIN3, CBFA2T2, CBLC, CBLN3, CBLN4, CBX4, CCDC106, CCDC12, CCDC124, CCDC134, CCDC181, CCDC22, CCDC28B, CCDC70, CCDC8, CCDC85B, CCDC86, CCDC92, CCHCR1, CCKBR, CCL14, CCL19, CCL3, CCL3L3, CCL5, CCM2, CCN1, CCND1, CCNO, CCNQ, CCR6, CCS, CCT7, CD1A, CD247, CD248, CD300A, CD320, CD63, CD7, CD79B, CD80, CDC20B, CDC25A, CDC37, CDC42, CDC42BPA, CDC42EP1, CDCA3, CDCA4, CDHR1, CDHR5, CDIP1, CDK17, CDK3, CDK5RAP3, CDK6, CDKL2, CDPF1, CEBPB, CEL, CELA1, CENPM, CENPT, CEP104, CEP85L, CEP89, CERS4, CES2, CFAP263, CFAP276, CFAP45, CFAP68, CFAP90, CFAP97D1, CFB, CFD, CFL1, CGN, CHAF1A, CHAT, CHCHD10, CHCHD5, CHD3, CHI3L1, CHKA, CHKB, CHMP1A, CHMP2A, CHPF, CHPF2, CHRM4, CHST14, CHST15, CHST8, CIAO2B, CIAO3, CIAPIN1, CIC, CIDEC, CIITA, CIMIP2C, CIMIP4, CINP, CISD3, CIT, CKMT1A, CLASRP, CLCN1, CLCN6, CLDN12, CLDN3, CLEC2D, CLEC3B, CLEC4G, CLIC1, CLIC6, CLP1, CLPB, CLPP, CLPS, CLPTM1L, CLRN2, CLSTN1, CLSTN2, CLTA, CLTB, CLUH, CMTM5, CMTM7, CNFN, CNGA4, CNN1, CNNM4, CNP, CNPY4, CNST, COASY, COBL, COG4, COL12A1, COL18A1, COL23A1, COL27A1, COL4A2, COL4A6, COL5A1, COL7A1, COL8A2, COL9A1, COLGALT1, COMMD1, COMMD5, COMMD7, COPE, COPZ2, COQ10A, COQ8B, CORO1A, CORO1B, CORO2B, COX4I1, COX4I2, COX6A2, COX6B1, COX7A1, CPA1, CPA4, CPA5, CPEB1, CPLX2, CPNE1, CPNE2, CPNE6, CPNE7, CPNE9, CPO, CPT1B, CPZ, CRABP2, CRADD, CRAT, CRELD2, CROCC, CRTC2, CRYAA, CRYBA4, CRYBB2, CRYBB3, CRYL1, CSF2, CSK, CSNK1D, CSNK1G1, CSNK1G2, CSRNP1, CTNNBIP1, CTNNBL1, CTRC, CTSE, CTU2, CUL4A, CXCL12, CXCR2, CXCR5, CXorf49, CYB5R1, CYBA, CYBRD1, CYP17A1, CYP24A1, CYP26B1, CYP2A13, CYP2D6, CYP2E1, CYP2F1, CYP2J2, CYP4F2, CYP4F22, CYSTM1, CYTH2, CZIB, D2HGDH, DAP3, DAPK3, DBN1, DBX1, DCAF11, DCAF4, DCAF7, DCAF8, DCDC2B, DCT, DCTN1, DCUN1D4, DDA1, DDIT3, DDT, DDX39A, DDX39B, DDX41, DDX49, DDX51, DEAF1, DEF6, DEFB119, DEFB123, DENND5A, DEPP1, DERL2, DET1, DHPS, DHRS7B, DHRS7C, DHX33, DHX34, DHX35, DHX58, DIRAS1, DIS3L2, DKC1, DKKL1, DLG4, DLG5, DLX1, DMAP1, DMKN, DMRTC2, DMTN, DNAAF1, DNAAF5, DNAI1, DNAI2, DNAJB13, DNAJB5, DNAJC17, DNAJC18, DNAJC3, DNAJC5, DNAL4, DNASE1L1, DNM1, DNMT1, DNTTIP1, DOCK6, DOLPP1, DPAGT1, DPEP1, DPH1, DPM2, DPYSL5, DRAP1, DRC1, DRC10, DRD2, DRP2, DTX1, DTX3, DTYMK, DUS1L, DUSP23, DUSP9, DYM, DYNLRB2, DYNLT1, DYNLT2, DYSF, E4F1, ECD, ECEL1, ECHDC3, ECHS1, ECI2, ECRG4, EEF1A2, EEF1AKMT1, EEF1D, EEF2, EFHD2, EFNA5, EFNB2, EFTUD2, EGFL7, EGFL8, EGLN2, EHD1, EHD4, EIF1AD, EIF1AX, EIF2AK1, EIF3C, EIF3D, EIF3G, EIF3I, EIF4EBP1, EIF4G1, ELAVL3, ELMO2, ELOB, ELOF1, ELP5, EMC9, EMD, EME1, EMILIN1, EMILIN2, EML3, EMP3, ENG, ENO3, ENSA, ENTPD6, EOLA1, EPHB2, EPHB4, EPHX1, ERAL1, ERBB4, ERCC8, ERMARD, ESPN, ESRRA, ETFB, ETFBKMT, ETV2, EVA1B, EVC, EVC2, EVI5L, EVL, EXOC7, EXOSC4, EXTL3, EZR, F2RL3, FAAH, FAAP100, FABP3, FABP6, FADS2, FADS3, FADS6, FAH, FAHD2A, FAIM2, FAM168B, FAM174C, FAM180B, FAM193B, FAM228B, FAM229A, FAM24A, FAM25C, FAM50A, FAM91A1, FANK1, FARSA, FARSB, FASN, FASTK, FASTKD4, FBL, FBLN7, FBXL6, FBXO2, FBXO24, FBXO28, FBXO6, FBXW2, FCHO1, FDPS, FECH, FER, FER1L6, FES, FGD1, FGF8, FHL5, FIBP, FIS1, FKBP2, FKBP4, FKBP6, FKBP8, FLAD1, FLNA, FLNB, FLT4, FLYWCH2, FMNL2, FN3K, FNDC5, FNDC8, FOLR1, FOXRED2, FOXS1, FPGS, FRS3, FSCN1, FURIN, FUS, FUT2, FXYD1, FXYD2, FXYD3, FXYD5, FZD5, G6PD, GABARAP, GABRG3, GADD45G, GADD45GIP1, GADL1, GALE, GALNT12, GALNT18, GALT, GAMT, GAS2L1, GAS7, GAST, GATA5, GBX2, GCAT, GDF2, GDF5, GDPD3, GEMIN4, GEMIN7, GEMIN8, GET3, GFOD1, GFPT2, GFRA2, GGA1, GGT7, GH1, GHRHR, GIMAP1-GIMAP5, GIP, GIPC1, GJB4, GJB5, GKN2, GLB1L, GLG1, GLI2, GLI4, GLIS3, GLRA1, GLT6D1, GLYAT, GMPPA, GMPPB, GNA13, GNA15, GNAT3, GNB1L, GNG13, GNG7, GNL1, GNLY, GPAM, GPBAR1, GPI, GPN2, GPR107, GPR132, GPR137, GPR161, GPR162, GPR61, GPRASP3, GPRC5D, GPS1, GPS2, GPX1, GPX3, GRAMD1A, GRHL2, GRHL3, GRID1, GRK2, GRK5, GRK6, GRPR, GRTP1, GSG1L, GSN, GSTM1, GSTP1, GSTT1, GSTZ1, GSX2, GTF2H4, GTF2IRD2B, GTF3C5, GTSF1, GUCA1B, GUCA2B, GUCY1B1, GUK1, GUSB, H1-10, H2AC19, H2AC21, H2AJ, H2BC5, H3-3B, H3C10, H3C14, H4C6, H6PD, HAAO, HAGHL, HAND1, HAND2, HAS3, HAUS8, HAVCR2, HAX1, HBA1, HBE1, HBM, HBQ1, HDAC5, HDC, HDGFL2, HDLBP, HDX, HECTD3, HELT, HEPACAM, HEPH, HES5, HEXD, HEXIM2, HHATL, HID1, HIF1AN, HIF3A, HIGD1B, HINT2, HIP1R, HK1, HK3, HLA-DMA, HLA-DOB, HMBS, HMCES, HMG20B, HMGA1, HNRNPA1, HOXA6, HOXB1, HOXB5, HOXC6, HOXD4, HPD, HPN, HPX, HRC, HRH3, HSBP1, HSD17B3, HSD17B8, HSF4, HSH2D, HSP90AB1, HSPB1, HSPE1, HTR1A, HTR1B, HTR4, HTRA3, HUS1, HYAL2, ICA1, ICAM1, ICOSLG, ID1, IDH3G, IER2, IER3, IER5L, IFI44L, IFI6, IFITM1, IFITM3, IFT122, IGF2, IGF2BP1, IGFBP2, IGFBP5, IGLL5, IGSF21, IGSF8, IGSF9, IHH, IKBKB, IKBKE, IL12RB1, IL15RA, IL16, IL18BP, IL1B, IL22RA1, IL25, IL2RG, IL38, ILF3, ILK, IMPA2, INF2, ING1, INHBA, INKA1, INO80, INSYN1, INTS10, INTS11, INTS3, IP6K1, IP6K2, IPO4, IQCF2, IQCF6, IQGAP3, IRF1, IRF2BP1, ISG15, ISY1-RAB43, ITFG2, ITGA2B, ITGA3, ITGB2, ITGB7, ITIH1, ITLN2, ITPK1, ITPKB, ITPRIP, IYD, JAML, JOSD1, KANSL3, KAT5, KAT6B, KAT8, KATNB1, KAZN, KCNA5, KCND3, KCNF1, KCNIP1, KCNIP2, KCNJ1, KCNJ10, KCNN1, KCTD16, KCTD18, KCTD19, KCTD7, KCTD9, KHK, KHNYN, KIAA0930, KICS2, KIF9, KIFC1, KIFC2, KIFC3, KLC1, KLC4, KLF13, KLF2, KLHDC8B, KLHL21, KLHL25, KLHL28, KLHL42, KLHL6, KLK8, KPRP, KRABD2, KRT13, KRT14, KRT17, KRT31, KRT32, KRT37, KRT72, KRT80, KRT82, KRT83, KRT86, KRTAP10-3, KRTAP10-7, KRTAP26-1, KRTDAP, KXD1, KYAT1, L1CAM, LAMB2, LAMP1, LAMTOR4, LAT, LBR, LCLAT1, LCMT1, LCN2, LDB1, LENEP, LGALS1, LGALS2, LGALS4, LGALS7B, LGALS8, LGALS9, LGI4, LHB, LHPP, LHX4, LILRB5, LIM2, LIMD2, LIMK2, LIMS2, LIN37, LIX1, LMAN2L, LMCD1, LOC100653049, LONP1, LPAR3, LPCAT3, LPIN1, LPXN, LRCH3, LRFN3, LRP1, LRRC23, LRRC36, LRRC45, LRRC46, LRRC47, LRRC8A, LRRFIP2, LSM7, LSP1, LSS, LTB4R, LY6D, LY6H, LY86, LYNX1, LYPD1, LYPD3, LYPD4, LYPD8, LYPLA2, LYRM4, LYZL1, MAB21L2, MACC1, MAD2L2, MADCAM1, MAEA, MAF1, MAGEA9, MAGED4B, MAN2C1, MANEAL, MAP2K2, MAP2K3, MAP3K14, MAP3K4, MAP3K6, MAPDA, MAPK11, MAPK13, MAPK8IP2, MAPKAP1, MAPKAPK2, MARK2, MAST1, MAST4, MATCAP1, MAX, MB, MBL2, MCAT, MCM2, MCM3, MCRS1, MCTS1, MDFI, MDK, MDN1, MEA1, MECR, MED10, MED11, MED24, MEGF8, MEGF9, MEN1, METTL13, METTL25B, METTL26, METTL27, MFGE8, MFHAS1, MFSD12, MGAT4B, MGAT5, MGST3, MICAL1, MICAL2, MICOS10, MICOS13, MIGA2, MILR1, MISP, MKRN1, MKRN2, MLF2, MLLT1, MLYCD, MMAA, MMP11, MMP15, MMP23B, MMP28, MOB3A, MOBP, MOGAT3, MON1A, MORN3, MORN5, MOSPD3, MOV10, MPP3, MRGBP, MRGPRF, MROH7, MRPL11, MRPL12, MRPL16, MRPL22, MRPL28, MRPL36, MRPL37, MRPL38, MRPL41, MRPL55, MRPL58, MRPS11, MSMB, MSMP, MST1, MT2A, MTFP1, MTHFR, MTMR3, MTNAP1, MTRES1, MTUS2, MUC12, MUS81, MUSTN1, MVB12B, MVD, MVK, MXD3, MXRA7, MYBBP1A, MYBL2, MYBPC2, MYBPH, MYH7, MYH9, MYL11, MYL12B, MYL3, MYL4, MYL6B, MYL7, MYL9, MYO10, MYO18B, MYO1C, MYO1E, MYO1G, MYOC, MYOD1, MYOZ3, MZB1, NAA20, NAA38, NAALADL1, NAPA, NASP, NAV2, NBAS, NBEAL2, NCAPH, NCF1, NCK2, NCOA3, NCR3, NDST3, NDUFA10, NDUFA11, NDUFA13, NDUFA3, NDUFA7, NDUFA8, NDUFA9, NDUFB11, NDUFB7, NDUFS7, NEB, NECAB2, NEDD8, NELFB, NEURL4, NF2, NFE2, NFE2L1, NFIX, NFKB1, NGF, NGRN, NHP2, NIBAN2, NINJ2, NKG7, NLE1, NLRP12, NME3, NMRK2, NOB1, NOC2L, NOP14, NOP2, NOP56, NOS1AP, NOTCH1, NPEPL1, NPHP1, NPM2, NPSR1, NPTX2, NR1H2, NR2F6, NR4A1, NRAP, NRBP1, NRP2, NSFL1C, NT5C, NT5DC2, NTMT2, NTSR2, NUDC, NUDCD3, NUDT14, NUDT16L1, NUDT22, NUFIP2, NUMA1, NUP93, NXF1, NXT1, OAZ3, OCEL1, ODF2, OGDH, OGFOD2, OLFM1, ONECUT1, ONECUT2, OPN1LW, OPRM1, OR1M1, OR2A5, OR2AT4, OR4M1, OR4X2, OR51G2, ORAI2, ORM1, ORMDL2, ORMDL3, OTOS, OTUB1, OTUD7A, OXCT2, OXT, P2RY8, P3H3, PABPC1L2B, PACS1, PACSIN3, PADI3, PAEP, PAIP2B, PAK5, PALM2AKAP2, PAM16, PANK4, PARD6A, PARL, PARP6, PARS2, PATE1, PCBP3, PCED1A, PCSK1N, PCSK2, PCYOX1L, PDAP1, PDCD11, PDE1A, PDE1B, PDE6A, PDE6H, PDE9A, PDF, PDGFC, PDGFRB, PDIA4, PDLIM4, PDLIM7, PDXK, PDZK1IP1, PEBP4, PEMT, PET100, PFAS, PFKL, PFKP, PFN3, PGA3, PGBD5, PGC, PGF, PGLYRP1, PGS1, PHACTR2, PHEX, PHF19, PHGDH, PHLDB3, PHYHD1, PIAS1, PICK1, PIDD1, PIERCE1, PIEZO1, PIK3IP1, PIK3R2, PIK3R5, PIK3R6, PIN1, PIP4K2B, PITPNA, PKIG, PKN1, PLA2G2A, PLA2G4D, PLAC9, PLAUR, PLBD2, PLCB3, PLCD1, PLCL1, PLD1, PLD3, PLEC, PLEK, PLEKHA8, PLEKHH1, PLEKHH3, PLEKHO1, PLOD3, PLPP4, PLXNA4, PLXNB1, PMEL, PML, PMM2, PMPCA, PMVK, PODNL1, POFUT2, POLA2, POLD4, POLR1B, POLR2F, POLR2J, POLR3A, POM121C, POR, POU2F1, POU3F2, POU4F3, POU6F1, PPL, PPOX, PPP1R14B, PPP1R27, PPP1R7, PPP2R1A, PPP2R5D, PPP4C, PPP4R1, PRAF2, PRCC, PRCP, PRDX1, PRDX5, PRELID1, PRELP, PREX1, PRG3, PRKAA2, PRKAR2A, PRKCA, PRKCG, PRKCSH, PRKCZ, PRMT8, PRODH2, PRORP, PRPF19, PRPF3, PRPF40B, PRPF6, PRPF8, PRPS1, PRR11, PRR7, PRRC2A, PRRC2B, PRRG2, PRRG3, PRRT4, PRSS53, PRXL2B, PSENEN, PSMB7, PSMC1, PSMC3, PSMD11, PSME1, PSME3, PSTPIP1, PTCHD4, PTOV1, PTPA, PTPN6, PTPRCAP, PTPRM, PTPRN, PUF60, PVALB, PVR, PWP2, PWWP2B, PXDC1, PXMP4, PYCR3, PYGM, RAB11B, RAB11FIP3, RAB15, RAB25, RAB26, RAB35, RAB37, RAB38, RAB5C, RAB9B, RABGGTA, RAC1, RAD54L2, RAF1, RALBP1, RALY, RANGAP1, RAP1GAP, RAPGEF1, RAPGEF3, RARA, RARG, RARRES2, RASA4, RASEF, RASGEF1B, RASGRF1, RASGRP2, RASIP1, RBM42, RBM6, RBP1, RBP5, RCC1L, RCE1, RDX, REC8, REEP2, REEP6, REN, RER1, RESP18, RETN, REXO1, REXO2, RFFL, RFXANK, RGS3, RHBDF1, RHBDF2, RHOD, RHOG, RHPN1, RIC8A, RIMS1, RIMS3, RIMS4, RING1, RIPK1, RIPK3, RIPOR1, RLBP1, RNASE1, RNASE2, RNASEH2A, RNASEH2C, RNF121, RNF135, RNF167, RNF181, RNF183, RNF187, RNF215, RNF220, RNF26, RNF5, RNF8, RPA2, RPH3AL, RPL10, RPL13, RPL13A, RPL28, RPLP0, RPLP1, RPP38, RPRML, RPS11, RPS19BP1, RPS28, RPS29, RPS3, RPS5, RPS8, RPS9, RRBP1, RS1, RSPH10B, RSPH14, RSPH6A, RSPH9, RTF1, RTL8C, RTN2, RUVBL1, RUVBL2, RXFP1, S100A1, S100A11, S100A12, S100A16, S100A3, S100A4, S100A5, S100A7, S100A8, SAA1, SAC3D1, SAMD1, SAMD14, SAMM50, SAPCD1, SAXO4, SBNO2, SCAMP4, SCLY, SCN2B, SCNM1, SCNN1B, SCO2, SCUBE1, SCYL1, SDC3, SDCCAG8, SDF2, SDHA, SDHB, SDSL, SEC13, SELENBP1, SELENOW, SEMA4B, SERGEF, SERHL2, SERINC2, SERPINA1, SERPINA12, SERPINA3, SERPINF2, SERPING1, SET, SETDB1, SETMAR, SFN, SFTPB, SGCA, SH2D1B, SH2D5, SH3BP5, SH3GLB2, SH3TC2, SHB, SHBG, SHC3, SHF, SHISA3, SHISA4, SHLD1, SIK3, SIL1, SIPA1, SIPA1L2, SIVA1, SLA2, SLC10A3, SLC12A4, SLC13A5, SLC16A11, SLC16A5, SLC16A6, SLC1A6, SLC22A16, SLC23A1, SLC24A2, SLC24A4, SLC25A14, SLC25A19, SLC25A2, SLC25A22, SLC25A28, SLC25A29, SLC25A34, SLC25A41, SLC26A5, SLC27A4, SLC27A5, SLC30A3, SLC34A2, SLC35B2, SLC35B3, SLC35D4, SLC35E4, SLC35G3, SLC35H1, SLC36A1, SLC38A12, SLC39A14, SLC3A2, SLC47A2, SLC4A2, SLC5A5, SLC6A17, SLC6A8, SLC7A1, SLC9A1, SLCO4A1, SLURP1, SMAD3, SMAD6, SMARCD1, SMC1B, SMDT1, SMG5, SMG7, SMG9, SMIM12, SMOX, SMPD3, SMYD1, SNCB, SNCG, SNN, SNRK, SNRNP200, SNRNP25, SNRNP70, SNRPB, SNRPD2, SNU13, SNUPN, SNX1, SNX16, SNX17, SNX21, SNX30, SNX33, SNX8, SNX9, SOBP, SOCS3, SOCS7, SORBS1, SOX10, SOX14, SPAG5, SPATA20, SPATA22, SPATA3, SPHK1, SPI1, SPINK4, SPINK7, SPINT2, SPMAP2, SPMIP6, SPMIP7, SPNS1, SPRING1, SPSB1, SPSB4, SPTA1, SPTLC3, SRA1, SRC, SRI, SRM, SRPK3, SRPRA, SRRM4, SSH3, SSR4, SSTR1, SSTR2, SSTR5, SSU72, ST3GAL1, ST3GAL2, ST3GAL3, ST6GAL1, ST6GALNAC4, ST6GALNAC6, ST8SIA3, STAB2, STAC2, STAC3, STAM2, STARD9, STAT5A, STK10, STK11, STK25, STK32B, STOML2, STOML3, STUM, STX16, STXBP1, STXBP2, STYXL1, SUCLG1, SUFU, SUMF1, SUN1, SUN2, SUPT5H, SUPT6H, SYCE3, SYN3, SYNE1, SYNE3, SYNGR2, SYT12, TADA3, TAF4B, TAGLN, TANGO2, TANGO6, TARBP2, TARP, TBC1D10C, TBC1D13, TBC1D2B, TBCB, TBCD, TBX4, TBXT, TCAF1, TCEA2, TCF21, TCF25, TCF7, TCF7L1, TCIRG1, TCN1, TCN2, TDRKH, TDRP, TEAD3, TEAD4, TECPR1, TECR, TECTB, TEKT3, TEKT5, TESK1, TEX261, TFAP2D, TFAP4, TFCP2L1, TFF1, TFF2, TFIP11, TFPI, TGIF2, TGM3, TGM7, THEM4, THEM5, THOC5, THOP1, THPO, THTPA, THYN1, TIE1, TIMM17A, TIMM21, TIMM22, TIMM50, TIMM8B, TINAGL1, TK1, TKFC, TLCD1, TLN2, TLR9, TLX2, TM4SF5, TM7SF2, TM9SF4, TMC4, TMC6, TMC8, TMCC3, TMED1, TMEM106A, TMEM114, TMEM115, TMEM119, TMEM120A, TMEM129, TMEM131, TMEM132A, TMEM138, TMEM160, TMEM176B, TMEM184B, TMEM186, TMEM205, TMEM208, TMEM219, TMEM234, TMEM242, TMEM258, TMEM40, TMEM59L, TMEM88, TMEM89, TMEM8B, TMEM9, TMLHE, TMPRSS2, TMSB4X, TMTC1, TMUB1, TNFAIP2, TNFSF4, TNIP1, TNNC1, TNNI2, TNNI3, TNNT1, TNR, TNXB, TOM1, TOMM40, TP53, TPGS1, TPM2, TPM3, TPPP, TPPP2, TPSB2, TRAF3IP3, TRAP1, TRAPPC1, TRAPPC5, TRERF1, TRIM11, TRIM17, TRIM28, TRIM3, TRIM41, TRIO, TRMT2A, TRPC7, TRPV2, TRPV6, TRRAP, TSC2, TSC22D4, TSEN34, TSEN54, TSGA13, TSR3, TSTD1, TTC13, TTC3, TTC9, TTI1, TTR, TUBA1C, TUBA8, TUBB3, TUBB4B, TUBG1, TUBGCP2, TUFM, TULP3, TWIST2, TXLNA, TYW2, UACA, UBA52, UBA7, UBALD2, UBAP2L, UBE2I, UBE2L3, UBE2T, UBE3B, UBL4A, UBL5, UBL7, UBP1, UBQLN4, UBR4, UBTD1, UBTF, UCHL1, UCN, UFSP1, ULK1, UNC93A, UNC93B1, UPB1, UPK3A, UQCR10, UQCR11, UQCRC1, URB2, URM1, USB1, USE1, USHBP1, USP2, USP21, USP36, USP40, USP54, UTF1, UXT, VAMP8, VARS2, VASH1, VAT1, VEGFA, VGLL2, VIPAS39, VPREB3, VPS11, VPS51, VPS52, VPS8, VSIG4, VSIR, VTN, VWA1, VWF, WASF2, WBP1, WBP2, WDR18, WDR24, WDR27, WDR45, WDR7, WDR77, WDR83, WDR91, WFDC2, WFDC3, WFIKKN1, WIPI1, WSCD1, WSCD2, WTIP, XAB2, XCR1, XPC, YBEY, YDJC, YIPF1, YIPF3, YOD1, YPEL2, YPEL3, YWHAH, ZAR1L, ZBED4, ZBTB32, ZBTB40, ZBTB45, ZC2HC1B, ZCWPW1, ZFAND2B, ZFP36L1, ZFTRAF1, ZFYVE1, ZHX2, ZMAT5, ZMIZ1, ZNF133, ZNF142, ZNF202, ZNF236, ZNF311, ZNF335, ZNF474, ZNF496, ZNF511, ZNF512B, ZNF574, ZNF598, ZNF607, ZNF622, ZNF653, ZNF665, ZNF691, ZNF697, ZNF76, ZNF850, ZNF865, ZNHIT1, ZPLD1, ZPR1, ZSWIM8, ZYX
